Paper: PMC5134101
Source: Rummagene, which extracts columns of genes from supplementary tables. Genes are given as human symbols even where the study used another organism, and not in the table's order.

Column: 12868_2016_Article_314.nxml--Gene
Caption: with the RNeasy Mini Kit (Qiagen) according to manufacturers instructions. cDNA was synthesized from **2**  Primers used for QPCRSequenceATF-3CD68C-FOSCGRPCOL18A1COX-2DYNGAPDHID1IL-1βMCP-1S100A8SMAD6SMAD7SUB PTNF-αTRPV1
Genes (11): CCL2, CD68, COL18A1, FOS, GAPDH, ID1, PTGS2, S100A8, SMAD6, SMAD7, TRPV1
